Paper: PMC11460862
Gene lists read by software from the paper's tables and supplementary files (Rummagene). Names were converted to human gene symbols, whatever the organism studied; row order is not kept.

Column: medi-103-e39886-s001.xlsx-S-Table_4-Unnamed_3
Genes (190): AAGAB, AARS1, ABTB3, ACTN4, ADGRE1, AGA, ALOX15, ANAPC13, APAF1, APPL2, ARHGAP31, ARHGEF10, ARID5B, ARRB2, ASB1, ASNS, ASPRV1, ATF7IP2, ATP8B4, AVIL, BCAT1, CANT1, CD177, CD300LF, CD36, CD79B, CD83, CDHR3, CEACAM21, CEBPB, CEP63, CHURC1, CNST, COLEC12, COMMD4, COX14, CREG1, CRYL1, CTSD, CWF19L2, CYB5R2, CYBA, CYRIA, DEFA3, DHRS9, DNASE2, DPYSL4, DUSP18, DYNC2I1, ECI2, EEF1AKMT3, EFCAB8, EIF3CL, ERCC1, F5, FAM117B, FAM13A, FAM177B, FCRL3, FECH, FNDC3A, FTSJ3, FUOM, FZD6, GABBR1, GCH1, GNS, GPSM2, GRAMD1A, GRK5, GSDMA, GSN, GZMA, GZMK, H2BC21, HACD4, HECW2, HLA-B, HSP90B1, HSPA5, HSPA6, IDH2, IL1RN, ITPK1, ITPR1, KCNQ5, KCTD11, KHK, KLC3, KLF11, KLRC1, LBH, LCLAT1, LPAR6, LPP, LRRC8D, LY6G5C, LY86, MICU2, MLX, MRE11, MYOM1, NDUFA2, NMRAL1, NOS1AP, NRM, NTAQ1, OAS3, ODAD4, OPLAH, OSBPL5, PAOX, PDK1, PFDN5, PHF19, PHOSPHO2, PIK3IP1, PLCH2, PLD2, PLEK2, PLEKHO2, PLIN2, PLXNC1, POC1B, POLR1H, POMC, PPIE, PRKAG2, PRRG4, PTGFRN, PYGL, RAB3IP, RASA4, RILPL2, RNF144A, RNF185, ROBO3, RWDD3, S100A12, SCARB2, SEC14L4, SGSM1, SLC27A1, SLC45A4, SLCO3A1, SNAI3, SORT1, SPAG1, SPART, SPDYC, SPI1, ST7L, STEAP4, STRBP, STX2, SUCLG2, SUN1, SYNE2, SYS1, TANK, TEFM, TKT, TNK2, TOX2, TRAF1, TRAPPC14, TTC9, TTLL3, UBQLNL, VAPA, VPS11, VPS16, WDR55, YY1AP1, ZFP14, ZFP90, ZMYND15, ZNF135, ZNF285, ZNF318, ZNF418, ZNF486, ZNF543, ZNF547, ZNF551, ZNF680, ZNF85, ZNF90, ZSCAN18, ZSCAN9
